Paper: PMC11431383
Gene lists read by software from the paper's tables and supplementary files (Rummagene). Names were converted to human gene symbols, whatever the organism studied; row order is not kept.

Column: gels-10-00595.nxml-Table_5-Code_Formulation
Genes (10): C12orf57 C2 C3 C4A C5 C6 C7 C9 PLAC8 SUPT20H
